Paper: PMC11617998
Gene lists read by software from the paper's tables and supplementary files (Rummagene). Names were converted to human gene symbols, whatever the organism studied; row order is not kept.

Column: mmc4.pdf-1-AMBP
Genes (6): SLC25A6 APOC1 APOA4 APOB APOA1 APOA2

Column: mmc4.pdf-6-APOE
Genes (6): C1S APOL1 APOM APOH C4BPA APOF
